Paper: PMC7895949
Source: Rummagene, which extracts columns of genes from supplementary tables. Genes are given as human symbols even where the study used another organism, and not in the table's order.

Column: 41419_2021_3482_MOESM1_ESM.xlsx-工作表1-Gene_Symbol_x
Caption: 40% viability. These criteria identified 388 genes as essential for ferroptosis (supplemental information, Table **S1**)  Table s1
Genes (298): ABCD1 ABCE1 ACTL7B ADAMTSL1 ADH1A ADORA3 AIFM1 AMT APBB3 APOC4 ARAP1 ARFGEF2 ARHGAP45 ASB11 ASB17 ASCC2 ASNS ATP5F1D AVPR1B BBOX1 BCS1L BEGAIN BIRC6 BMP1 BPI BYSL C1QC C5AR1 CADPS2 CARS1 CASQ1 CASZ1 CATSPER1 CBX4 CCDC107 CCDC142 CCDC9 CCR5 CD151 CD1B CDC20B CDH6 CDK9 CELSR2 CHRM1 CIC CILP CKAP4 CLDN1 CLDN7 CLK3 CNNM2 CNR1 COL13A1 COL1A1 COL8A1 COX7A2L CPS1 CSAD CSDC2 CST4 CTU1 CYP27A1 DCC DCXR DDR2 DDT DHDH DHRS7C DNAAF3 DNAI7 DNM1 DOT1L DRC1 EGFL6 EME2 EMP3 EPS15L1 EPS8L1 EXOC5 FAM53B FARP1 FAT2 FBXL12 FBXL6 FGFRL1 FMNL1 FOXO4 GALR3 GALT GAPT GCKR GNAO1 GORAB GPR135 GPR148 GPR153 GPR35 GPR52 GPSM1 GRIN3B GRM2 GSC2 GSTT4 GTPBP3 H2BC3 HAS3 HBQ1 HDDC3 HECTD3 HELZ2 HHIPL1 HMGCR HNF1A HRH2 HSPB1 HTR1A IFNAR1 IFT22 IKBKG IL21R IL32 ILKAP INHA ISM1 JAK3 JAKMIP1 KIF2B KIF5C KLHL40 KLK10 KLK5 KRT12 KRTAP10-4 KRTAP3-3 KTI12 LGALS7 LINGO4 LIPE LONRF2 LPAR5 LRRC51 LRRN1 LRWD1 MAMDC4 MDGA2 MGST1 MICALL2 MRGPRF MRPS17 MTMR9 MUC2 MYH6 NAPSA NDUFA9 NDUFS3 NEFH NLRC3 NLRC5 NOP53 NPB NPNT NR2C2AP NR2F2 NR5A1 NRN1 NSD2 NUCLEOLIN OCIAD2 OGFR OR2AG2 P2RY2 PARP3 PDE9A PDGFA PGA5 PGAM2 PIK3C2B PIK3C2G PIP5KL1 PITRM1 PKD1 PKMYT1 PLA2G3 PLOD1 POLB POLR2E PPP1R10 PPP2R3B PRIMA1 PRKCA PROKR1 PRSS38 PRSS48 PSMA7 PSTPIP1 PTGDR PTGER3 PTN PTPN14 PTPN3 QTRT1 RAB36 RAB41 RASSF1 RBX1 RETSAT RHBDL1 ROBO4 RPS6KB2 RUNDC3A S100G S1PR4 SBK1 SCARF2 SCNM1 SERPINE1 SF3A1 SF3B2 SF3B4 SH3GL1 SHARPIN SHBG SKP2 SLAMF7 SLC1A7 SLC22A5 SLC25A12 SLC25A43 SLC29A1 SLC30A8 SLC39A7 SLC6A11 SMARCB1 SMG1 SND1 SNN SNRNP40 SNRNP70 SNRPD2 SNTA1 SOX7 SPACA9 SQOR SRI SSTR4 ST14 STAP1 STARD7 SYAP1 TACR1 TALDO1 TAP1 TAS2R19 TBC1D10A TCF25 TEX28 TFAP2A TFEC THEMIS2 TLN2 TMEM102 TMEM130 TMEM147 TMEM151A TMEM86B TNNT2 TNPO3 TOLLIP TOR2A TPRKB TRAF1 TRAF4 TRAPPC4 TRAPPC5 TREX2 TRMT61A TSPAN4 TUBB3 U2AF1 USP43 USPL1 VAMP5 VARS2 VN1R1 VPS41 WFDC2 WNT10B WT1 YARS1 ZNF236 ZNF276 ZNF444 ZNF664 ZNF786 ZNF804A ZNHIT2 ZRSR2
